Paper: PMC6028525
Gene lists read by software from the paper's tables and supplementary files (Rummagene). Names were converted to human gene symbols, whatever the organism studied; row order is not kept.

Column: JCB_201709026_sm.pdf-0-Human
Caption: Supplemental Materials (PDF)
Genes (27): CCDC63, DNAAF19, DNAH10, DNAH11, DNAH12, DNAH17, DNAH2, DNAH3, DNAH5, DNAH6, DNAH7, DNAH8, DNAH9, DNAI1, DNAI2, DNAI3, DNAI4, DNAI7, DNAL1, DYNLRB2, DYNLT2, LRRC56, NME8, ODAD1, ODAD2, ODAD3, ODAD4

Column: JCB_201709026_sm.pdf-1-Human
Caption: Supplemental Materials (PDF)
Genes (28): CCDC39, CCDC40, CFAP61, CFAP91, DNAAF6, DNAJB13, DRC10, DRC11, DRC2, DRC3, DRC4, DRC5, DRC7, DRC8, DRC9, FBXL13, NME5, PIH1D1, PPIL6, ROPN1L, RPAP3, RSPH1, RSPH14, RSPH4A, RSPH9, TEKT1, TEKT2, TEKT4

Column: JCB_201709026_sm.pdf-2-Human
Caption: Supplemental Materials (PDF)
Genes (8): CFAP43, CFAP52, DNAAF11, DNAAF3, DNAAF5, HLA-C, SPAG1, ZMYND10

Column: JCB_201709026_sm.pdf-4-Protein
Caption: Supplemental Materials (PDF)
Genes (10): DNAAF10, HSPA1A, PDRG1, PFDN2, PFDN6, PIH1D1, RPAP3, RUVBL1, URI1, UXT

Column: JCB_201709026.pdf-5-Human_protein
Genes (18): DNAH10, DNAH12, DNAH17, DNAH8, DNAI1, DNAI2, DNAL4, ODAD4, PDRG1, PFDN2, PFDN6, PIERCE1, PIH1D1, RPAP3, RSPH1, SPAG1, URI1, UXT
